Paper: PMC11063427
Source: Rummagene, which extracts columns of genes from supplementary tables. Genes are given as human symbols even where the study used another organism, and not in the table's order.

Column: mmc1.xlsx-Sheet_1-Table_S1_63_shared_genes
Genes (63): CCDC80, BCL11B, VNN1, G0S2, OLAH, TIMP4, EYA4, TMEM71, GPIHBP1, C1QTNF7, NFE2, MXRA5, GPR84, FAP, RNASE2, HS3ST3A1, IL13RA2, OLFM4, PSAT1, THBS2, COL14A1, AOX1, IP6K3, COL1A1, KIF26B, ITGBL1, S100A12, COMP, LTBP2, COL3A1, DIO2, THY1, NAP1L3, CLEC4E, S100A8, CRISP3, PRSS2, ECM2, CCND1, S100A9, LMNB1, NABP1, TLR1, SERPINA3, PI15, FKBP5, PTX3, ASPN, SFRP4, SULF1, CCK, FRZB, BCL2A1, SOX7, CTHRC1, PROK2, CLEC4D, FPR1, SERPIND1, SERPINE2, FFAR2, FCER1A, FPR2
